Paper: PMC4346126
Source: Rummagene, which extracts columns of genes from supplementary tables. Genes are given as human symbols even where the study used another organism, and not in the table's order.

Column: 12974_2015_Article_252.pdf-3-Name
Genes (8): ADCYAP1R1, BDNF, IL10, IL4, NGF, NTF3, RPLP1, TNFAIP6
